Paper: PMC8212814
Gene lists read by software from the paper's tables and supplementary files (Rummagene). Names were converted to human gene symbols, whatever the organism studied; row order is not kept.

Column: fonc-11-651632.nxml--Genetype
Caption: patients carrying the IL-4RA rs1801275 AA wild-type genotype (40.9%) were more sensitive to radiotherapy (**Table 4**)  Association of 28 inflammation-associated gene SNPs with radiotherapy sensitivity of HNSCC patientsAKT1CR2IL10IL1AIL1BIL1RNIL21RIL4IL4RAIL6PIGRTNFTNFRSF1ATNFSF7COX-2BCL2
Genes (16): AKT1, BCL2, CD70, CR2, IL10, IL1A, IL1B, IL1RN, IL21R, IL4, IL4R, IL6, PIGR, PTGS2, TNF, TNFRSF1A
